Paper: PMC9586123
Gene lists read by software from the paper's tables and supplementary files (Rummagene). Names were converted to human gene symbols, whatever the organism studied; row order is not kept.

Column: peerj-10-13986-s002.xlsx-UP_FC_1_5_EGFP_vs_control-ensID; peerj-10-13986-s002.xlsx-UP_FC_1_5_EGFP_vs_control-gene_name
Caption: smaller than 0.05 and the fold change was larger than 1.5 in any direction (**Table S1**)  Differential expression of host genes in RPMI8866 cells ectopically expressing either EGFP, Tat-EGFP or TATC22G-EGFP  Click here for additional data file
Genes (9): AKR1C1, CDH12, LRRTM4, NRXN3, PAX9, PRDM1, SCARB2, SLC25A21, ZNF385D

Column: peerj-10-13986-s002.xlsx-DOWN_1_5_EGFP_vs_control-ensID; peerj-10-13986-s002.xlsx-DOWN_1_5_EGFP_vs_control-gene_name
Genes (27): ASCL1, BICDL1, BIRC3, BZW2, CD69, CD83, CPED1, CSTA, DDIT4, DUSP2, ENPP2, FARP1, GRIA4, IFI44L, IL12B, MMP7, MNDA, NEBL, NLRP11, PBX1, PFKFB4, PHACTR1, PIGR, PLS3, PREX2, SPIC, TRPS1

Column: peerj-10-13986-s002.xlsx-UP_FC1_5_Tat_vs_control-ensID
Genes (292): ABCA5, ADAM23, ADAMTS9, ADARB1, ADCY2, AGR2, AICDA, ALDH1L2, ANKFN1, ANKLE2, ANTXR2, AP3S2, AQP4, ARHGAP5, ARHGEF28, ASAH2B, ASB9, ASCL1, ASRGL1, ATF5, ATL3, BICC1, BMP3, BNC2, BTG1, BTG2, C1S, CAB39L, CACNB2, CAMK4, CBLB, CCDC110, CCDC148, CCDC74A, CCDC91, CD163L1, CD9, CDC25B, CDC42BPB, CDH18, CDKN1A, CDKN2C, CFAP299, CHODL, CHPT1, CLEC4C, COL24A1, COL4A3, COL4A4, COQ10A, CPLANE1, CPVL, CRADD, CSAG1, CSGALNACT2, CSMD1, CTDSP2, CTSK, CXCL8, CYP27B1, CYSLTR2, DENND1B, DENND5A, DGKB, DHRS2, DNAH9, DPP4, DTX3L, EBF2, EPSTI1, FADS1, FAM13A, FAM13C, FAR2, FBXL7, FBXO10, FCRL5, FGF13, FHL2, FMN2, FN1, FOXO3, FRY, FTL, FUCA2, FYN, GAS7, GBP3, GOLGA8A, GPM6B, GPRC5A, GREM2, GRIA3, GRIK2, HECTD4, HGF, HMGN2, IFI44, IFI44L, IFTAP, IL13RA2, IL4I1, IL6, INSIG1, IPCEF1, IRAG2, ISG15, ITM2C, ITPRID2, JAK1, KCNH8, KCNMA1, KDM6A, KHDRBS3, KIAA1671, KLHL14, KLHL42, KRAS, LGALS8, LHX9, LRP12, LRRC4C, LRRK2, LSAMP, LZTFL1, MAP1LC3C, MAP2K6, MARCOL, MC4R, MCM3AP, MDH1B, MDM2, MKNK2, MME, MNDA, MOK, MT1E, MT2A, MTUS1, MUC19, MX1, MYL1, MYO1H, NAALADL2, NALF1, NCKAP1, NFKBIA, NFKBID, NLRP11, NLRP13, NLRP4, NLRP5, NLRP8, NLRP9, NR2F2, NRXN1, NRXN3, NUB1, NUDT7, NXF3, OAS1, OAS2, ODAD2, ODF2L, OTOGL, OVCH1, PARP12, PARP9, PBX1, PCNT, PDE1C, PDE3A, PDE4B, PDGFRL, PDP1, PEG10, PHF11, PHLPP1, PLCL1, POLE, PPM1H, PRICKLE1, PRKAB1, PTCH2, PTPRD, PTPRQ, PTTG1IP, PYCARD, RAB11FIP1, RAB4A, RABGAP1L, RBFOX1, REL, RERG, RFPL4A, RHEX, RIMBP2, RIMS2, RNF157, ROR1, RPH3A, RRM2, RTP4, RUNX1, SCAI, SCARB2, SCN7A, SCUBE2, SDSL, SETD1B, SGCD, SHANK2, SHISA9, SIPA1L2, SIX1, SLC18B1, SLC6A14, SLC9A2, SLC9A9, SLCO1B1, SLCO4A1, SLFN12, SLFN12L, SLFN5, SMIM14, SMIM47, SMOC1, SNTB1, SNX19, SPA17, SPIN3, SPINK13, ST3GAL6, STAT1, STX7, SVIL, TBC1D30, TBC1D8, TCTN2, TENM1, TENT5C, TFCP2, TFEC, THBS4, TLR7, TLR8, TMT1A, TNFSF10, TRHDE, TRIM36, TRPM8, TSHZ2, TSPOAP1, TXNIP, UNC13D, UNC5C, USP6NL, UST, VNN1, VNN2, VWA5A, VWDE, WASHC3, WNT4, WSB2, WWOX, XAF1, XKR3, YBEY, ZBTB20, ZEB2, ZNF14, ZNF140, ZNF155, ZNF253, ZNF26, ZNF264, ZNF268, ZNF30, ZNF345, ZNF462, ZNF521, ZNF529, ZNF530, ZNF549, ZNF569, ZNF600, ZNF70, ZNF740, ZNF790, ZNF84, ZNF850

Column: peerj-10-13986-s002.xlsx-UP_FC1_5_Tat_vs_control-gene_name
Genes (298): ABCA5, ADAM23, ADAMTS9, ADARB1, ADCY2, AGR2, AICDA, ALDH1L2, ANKFN1, ANKLE2, ANTXR2, AP3S2, AQP4, ARHGAP5, ARHGEF28, ASAH2B, ASB9, ASCL1, ASRGL1, ATF5, ATL3, BICC1, BMP3, BNC2, BTG1, BTG2, C1S, CAB39L, CACNB2, CAMK4, CBLB, CCDC110, CCDC148, CCDC74A, CCDC91, CCL3L3, CD163L1, CD9, CDC25B, CDC42BPB, CDH18, CDKN1A, CDKN2C, CFAP299, CHN2, CHODL, CHPT1, CLEC4C, COL24A1, COL4A3, COL4A4, COQ10A, CPLANE1, CPVL, CRADD, CSAG1, CSGALNACT2, CSMD1, CTDSP2, CTSK, CXCL8, CYP27B1, CYSLTR2, DENND1B, DENND5A, DGKB, DHRS2, DNAH9, DPP4, DTX3L, EBF2, EPSTI1, FADS1, FAM13A, FAM13C, FAN1, FAR2, FBXL7, FBXO10, FCRL5, FGF13, FHL2, FMN2, FN1, FOXO3, FRY, FTL, FUCA2, FYN, GAS7, GBP3, GOLGA8A, GPM6B, GPRC5A, GREM2, GRIA3, GRIK2, HECTD4, HGF, HMGN2, IFI44, IFI44L, IFTAP, IL13RA2, IL4I1, IL6, INSIG1, IPCEF1, IRAG2, ISG15, ITM2C, ITPRID2, JAK1, KCNH8, KCNMA1, KDM6A, KHDRBS3, KIAA1671, KLHL14, KLHL42, KRAS, LGALS8, LHX9, LRP12, LRRC4C, LRRK2, LSAMP, LZTFL1, MAP1LC3C, MAP2K6, MARCOL, MC4R, MCM3AP, MDH1B, MDM2, MKNK2, MME, MNDA, MOK, MT-ATP8, MT-ND3, MT1E, MT2A, MTUS1, MUC19, MX1, MYL1, MYO1H, NAALADL2, NALF1, NCKAP1, NFKBIA, NFKBID, NLRP11, NLRP13, NLRP4, NLRP5, NLRP8, NLRP9, NR2F2, NRXN1, NRXN3, NUB1, NUDT7, NXF3, OAS1, OAS2, ODAD2, ODF2L, OTOGL, OVCH1, PARP12, PARP9, PBX1, PCNT, PDE1C, PDE3A, PDE4B, PDGFRL, PDP1, PEG10, PHF11, PHLPP1, PLCL1, POLE, PPM1H, PRICKLE1, PRKAB1, PTCH2, PTPRD, PTPRK, PTPRQ, PTTG1IP, PYCARD, RAB11FIP1, RAB4A, RABGAP1L, RBFOX1, REL, RERG, RFPL4A, RHEX, RIMBP2, RIMS2, RNF157, ROR1, RPH3A, RRM2, RTP4, RUNX1, SCAI, SCARB2, SCN7A, SCUBE2, SDSL, SETD1B, SGCD, SHANK2, SHISA9, SIPA1L2, SIX1, SLC18B1, SLC6A14, SLC9A2, SLC9A9, SLCO1B1, SLCO4A1, SLFN12, SLFN12L, SLFN5, SMIM14, SMIM47, SMOC1, SNTB1, SNX19, SPA17, SPIN3, SPINK13, ST3GAL6, STAT1, STX7, SVIL, TBC1D30, TBC1D8, TCTN2, TENM1, TENT5C, TFCP2, TFEC, THBS4, TLR7, TLR8, TMT1A, TNFSF10, TRHDE, TRIM36, TRPM8, TSHZ2, TSPOAP1, TXNIP, UNC13D, UNC5C, USP6NL, UST, VNN1, VNN2, VWA5A, VWDE, WASHC3, WNT4, WSB2, WWOX, XAF1, XKR3, YBEY, ZBTB20, ZEB2, ZNF14, ZNF140, ZNF155, ZNF253, ZNF26, ZNF264, ZNF268, ZNF30, ZNF345, ZNF462, ZNF521, ZNF529, ZNF530, ZNF549, ZNF569, ZNF600, ZNF70, ZNF740, ZNF790, ZNF84, ZNF850

Column: peerj-10-13986-s002.xlsx-DOWN_FC1_5_Tat_vs_control-ensID
Genes (440): ABCA7, ABCB4, ABCB9, ABI3BP, ACBD7, ACKR3, ACP3, ACSL4, ADAM19, ADCY6, ADGRB3, ADGRE1, AGBL4, AGMAT, AKAP7, AKR1C1, AKR1C2, AKR1C3, ALPK2, ALPK3, AMACR, ANGPT1, ANK1, ANKRD34C, ANKRD37, ANKRD6, ANKS1B, ANO5, AOAH, APOL3, AQP9, ARHGEF10L, ARK2C, ARMCX2, ASPA, ATF7IP2, ATP1B1, ATP2A3, BBOX1, BCHE, BDNF, BHLHE22, BLVRB, BMF, BMP2, C1orf198, C1orf54, C3orf18, C6orf141, C8orf88, CABP1, CACNA1D, CAMSAP3, CARD11, CC2D2B, CCDC198, CCL20, CCL22, CCR4, CCR8, CD109, CD22, CD300A, CD93, CDH12, CDH26, CDH8, CFAP20DC, CFAP47, CISH, CLDN1, CLDN16, CLEC17A, CLVS1, COL25A1, COLEC10, CORO1A, COTL1, CPED1, CPNE4, CPXM2, CR2, CRACDL, CROCC, CRPPA, CST3, CSTA, CTNNA3, CTNND2, CXCL10, CXCR4, DCAF8L1, DCT, DDX53, DENND1C, DENND3, DEPTOR, DFFB, DGAT2, DHCR7, DMRT2, DNASE2, DOCK6, DSCAM, DSCAML1, EDA, EDN1, EEIG2, EML6, ENPP2, EPB41L4A, EPOR, ERC1, ESR2, EYA2, EZR, F13A1, F5, FAAH, FAM135B, FARP1, FAT4, FBN2, FCRL2, FGF2, FGGY, FILIP1, FLRT3, FMO3, FOXN3, FRAT2, FREM2, FSCN1, FSTL5, GALNT10, GAREM1, GARIN1B, GAS2, GBA3, GBP4, GCH1, GCHFR, GEM, GNG2, GPNMB, GPR15LG, GPR174, GPR183, GRIN2B, GRM5, GSDME, GSN, GULP1, H2BC26, HDAC4, HECW2, HES7, HK1, HLA-DQA1, HLA-DQB1, HLA-DRB1, HLA-DRB5, HLTF, HMSD, HOXB7, HPGD, HPSE2, HS3ST4, HS6ST3, HUNK, IDH2, IER2, IGSF3, IL17RB, IL19, IL1R1, IL1RAPL2, IL6R, IL7R, ILDR2, INPP5J, ITGAL, IVL, JCHAIN, JPH4, JSRP1, JUN, JUP, KATNAL2, KCNA2, KCNC2, KCNH5, KCNJ2, KCNK2, KDM3A, KHDRBS2, KIAA0319, KIF16B, KIFBP, KLHL1, KLHL4, KLK1, LAMB3, LAX1, LGALS1, LGR4, LIPH, LIPN, LMO3, LNX1, LOC107986837, LPIN1, LRIG1, LRRC31, LRRC32, LRRC63, LRRC9, LRRIQ1, LRRTM4, LURAP1L, LUZP2, LY9, LYLDT1, LYPD6B, MACROD2, MALRD1, MAOA, MAP3K7CL, MCTP2, MEGF9, MEIOSIN, MINAR2, MKRN3, MLF1, MLKL, MOCS1, MPP1, MTARC1, MTMR8, MYBL1, MYCN, MYLIP, MYO1G, MYO5B, MYO7B, MYRIP, NAA11, NCF2, NCKAP5, NEIL2, NHSL1, NKAIN2, NLGN1, NMT2, NOL4L, NPAS3, NR1H4, NRG3, NRXN2, NT5E, NTRK2, NUDT8, NYAP2, OBSCN, OGFRL1, OLAH, OPN3, OSBPL6, OTULINL, P2RY1, PDE1A, PDE4D, PDE5A, PDE8B, PDLIM7, PDZRN4, PECAM1, PFKFB4, PGM5, PHEX, PHLDB2, PIGR, PLA2G4E, PLCB3, PLEKHA5, PLEKHF1, PLIN3, PLXDC2, PPFIBP2, PPP1R3A, PRICKLE2, PROS1, PRR14L, PTGFR, PTPDC1, PTPN14, PTPRB, PTPRM, PTPRR, PTX3, PVR, RAB3D, RAI14, RALGPS2, RASAL3, RASGRP1, RASSF4, REELD1, RGPD2, RGS1, RGS14, RGS16, RGS22, RGS5, RGS6, RGS9, RIT2, RNF128, RRAGD, S1PR4, SAMD4A, SASH1, SCIMP, SELL, SELP, SEMA3D, SEMA6A, SEPTIN1, SERPINB2, SERPINE2, SFRP1, SFXN4, SGK1, SH2D3A, SH3D19, SLC10A2, SLC16A10, SLC1A1, SLC22A23, SLC22A31, SLC25A13, SLC25A21, SLC2A4, SLC35F4, SLC37A2, SLC44A2, SLC45A2, SLC45A3, SLC5A12, SLC6A6, SLCO2B1, SLIT2, SLITRK6, SMPDL3A, SNX7, SOCS3, SOWAHC, SOX5, SOX6, SPARC, SPART, SPATA16, SPC24, SPOCK1, SPON1, SRGAP3, SSUH2, SSX1, ST8SIA1, STAG3, STK31, STON1-GTF2A1L, STRA6, SULF2, SUSD3, SWSAP1, SYNPO, SYTL2, TBC1D8B, TBXAS1, TCEAL9, TDRD15, TENT5A, TEX19, TFF2, TGFBR3, TIE1, TIMD4, TLCD1, TLE6, TLN2, TM7SF2, TMEM273, TMEM74, TMOD2, TNFRSF11A, TNFRSF19, TNFSF14, TNIP3, TPM4, TRAF3IP3, TRAM2, TRAT1, TREML2, TRIM71, TSPAN7, TSPAN8, TTC9, TUBB4A, UGT2B7, ULK2, UPB1, UPP1, VASH2, VAV1, VCAM1, VCAN, VCL, VSIR, WWTR1, ZBTB32, ZC3H6, ZC4H2, ZDHHC23, ZFP92, ZFYVE9, ZMYM1, ZNF25, ZNF254, ZNF257, ZNF354B, ZNF358, ZNF385D, ZNF423, ZNF613, ZNF629, ZNF648, ZNF681, ZNF711, ZSWIM4

Column: peerj-10-13986-s002.xlsx-DOWN_FC1_5_Tat_vs_control-gene_name
Genes (442): ABCA7, ABCB4, ABCB9, ABI3BP, ACBD7, ACKR3, ACP3, ACSL4, ACTL10, ADAM19, ADCY6, ADGRB3, ADGRE1, AGBL4, AGMAT, AKAP7, AKR1C1, AKR1C2, AKR1C3, ALPK2, ALPK3, AMACR, ANGPT1, ANK1, ANKRD34C, ANKRD37, ANKRD6, ANKS1B, ANO5, AOAH, APOL3, AQP9, ARHGEF10L, ARK2C, ARMCX2, ASPA, ATF7IP2, ATP1B1, ATP2A3, BBOX1, BCHE, BDNF, BHLHE22, BLVRB, BMF, BMP2, C1orf198, C1orf54, C3orf18, C6orf141, C8orf88, CABP1, CACNA1D, CAMSAP3, CARD11, CC2D2B, CCDC198, CCL20, CCL22, CCR4, CCR8, CD109, CD22, CD300A, CD93, CDH12, CDH26, CDH8, CFAP20DC, CFAP47, CISH, CLDN1, CLDN16, CLEC17A, CLVS1, COL25A1, COLEC10, CORO1A, COTL1, CPED1, CPNE4, CPXM2, CR2, CRACDL, CROCC, CRPPA, CST3, CSTA, CTNNA3, CTNND2, CXCL10, CXCR4, DCAF8L1, DCT, DDX53, DENND1C, DENND3, DEPTOR, DFFB, DGAT2, DHCR7, DMRT2, DNASE2, DOCK6, DSCAM, DSCAML1, EDA, EDN1, EEIG2, EML6, ENPP2, EPB41L4A, EPOR, ERC1, ESR2, EYA2, EZR, F13A1, F5, FAAH, FAM135B, FARP1, FAT4, FBN2, FCRL2, FGF2, FGGY, FILIP1, FLRT3, FMO3, FOXN3, FRAT2, FREM2, FSCN1, FSTL5, GALNT10, GAREM1, GARIN1B, GAS2, GBA3, GBP4, GCH1, GCHFR, GEM, GNG2, GPNMB, GPR15LG, GPR174, GPR183, GRIN2B, GRM5, GSDME, GSN, GSTT1, GULP1, H2BC26, HDAC4, HECW2, HES7, HK1, HLA-DQA1, HLA-DQB1, HLA-DRA, HLA-DRB1, HLA-DRB5, HLTF, HMSD, HOXB7, HPGD, HPSE2, HS3ST4, HS6ST3, HUNK, IDH2, IER2, IGSF3, IL17RB, IL19, IL1R1, IL1RAPL2, IL6R, IL7R, ILDR2, INPP5J, ITGAL, IVL, JCHAIN, JPH4, JSRP1, JUN, JUP, KATNAL2, KCNA2, KCNC2, KCNH5, KCNJ2, KCNK2, KDM3A, KHDRBS2, KIAA0319, KIF16B, KIFBP, KLHL1, KLHL4, KLK1, LAMB3, LAX1, LGALS1, LGR4, LIPH, LIPN, LMO3, LNX1, LPIN1, LRIG1, LRRC31, LRRC32, LRRC63, LRRC9, LRRIQ1, LRRTM4, LURAP1L, LUZP2, LY9, LYLDT1, LYPD6B, MACROD2, MALRD1, MAOA, MAP3K7CL, MCTP2, MEGF9, MEIOSIN, MINAR2, MKRN3, MLF1, MLKL, MOCS1, MPP1, MTARC1, MTMR8, MYBL1, MYCN, MYLIP, MYO1G, MYO5B, MYO7B, MYRIP, NAA11, NCF2, NCKAP5, NCOR2, NEIL2, NHSL1, NKAIN2, NLGN1, NMT2, NOL4L, NPAS3, NR1H4, NRG3, NRXN2, NT5E, NTRK2, NUDT8, NYAP2, OBSCN, OGFRL1, OLAH, OPN3, OSBPL6, OTULINL, P2RY1, PDE1A, PDE4D, PDE5A, PDE8B, PDLIM7, PDZRN4, PECAM1, PFKFB4, PGM5, PHEX, PHLDB2, PIGR, PLA2G4E, PLCB3, PLEKHA5, PLEKHF1, PLIN3, PLXDC2, PPFIBP2, PPP1R3A, PRICKLE2, PROS1, PRR14L, PTGFR, PTPDC1, PTPN14, PTPRB, PTPRM, PTPRR, PTX3, PVR, RAB3D, RAI14, RALGPS2, RASAL3, RASGRP1, RASSF4, RGPD2, RGS1, RGS14, RGS16, RGS22, RGS5, RGS6, RGS9, RIT2, RNF128, RRAGD, S1PR4, SAMD4A, SASH1, SCIMP, SELL, SELP, SEMA3D, SEMA6A, SEPTIN1, SERPINB2, SERPINE2, SFRP1, SFXN4, SGK1, SH2D3A, SH3D19, SLC10A2, SLC16A10, SLC1A1, SLC22A23, SLC22A31, SLC25A13, SLC25A21, SLC2A4, SLC35F4, SLC37A2, SLC44A2, SLC45A2, SLC45A3, SLC5A12, SLC6A6, SLCO2B1, SLIT2, SLITRK6, SMPDL3A, SNX7, SOCS3, SOWAHC, SOX5, SOX6, SPARC, SPART, SPATA16, SPC24, SPOCK1, SPON1, SRGAP3, SSUH2, SSX1, ST8SIA1, STAG3, STK31, STON1-GTF2A1L, STRA6, SULF2, SUSD3, SWSAP1, SYNPO, SYTL2, TBC1D8B, TBXAS1, TCEAL9, TDRD15, TENT5A, TEX19, TFF2, TGFBR3, TIE1, TIMD4, TLCD1, TLE6, TLN2, TM7SF2, TMEM273, TMEM74, TMOD2, TNFRSF11A, TNFRSF19, TNFSF14, TNIP3, TPM4, TRAF3IP3, TRAM2, TRAT1, TREML2, TRIM71, TSPAN7, TSPAN8, TTC9, TUBB4A, UGT2B7, ULK2, UPB1, UPP1, VASH2, VAV1, VCAM1, VCAN, VCL, VSIR, WWTR1, ZBTB32, ZC3H6, ZC4H2, ZDHHC23, ZFP92, ZFYVE9, ZMYM1, ZNF25, ZNF254, ZNF257, ZNF354B, ZNF358, ZNF385D, ZNF423, ZNF613, ZNF629, ZNF648, ZNF681, ZNF711, ZSWIM4

Column: peerj-10-13986-s002.xlsx-UP_FC1_5_Cys_vs_control-ensID
Genes (296): AASS, ABCA10, ABCA5, ADAM23, ADARB1, ADGRV1, AGR2, AGTR2, ALDH1L2, ANK2, ANKFN1, ANTXR2, AP1S3, AQP4, ARHGEF28, ASAH2B, ASCL1, ASS1, ATF5, ATL3, ATRNL1, ATXN1, AXDND1, BICC1, BLVRA, BNC2, BZW2, C1orf21, CAB39L, CACNB2, CCDC110, CCDC148, CCDC91, CCR5, CCRL2, CCSAP, CD163L1, CD38, CD84, CD9, CDC14B, CDC42BPB, CDH18, CHODL, CHPT1, CLEC4C, CLRN1, CMKLR1, COL4A3, COL4A4, CPVL, CRADD, CSMD1, CTDSP2, CXCL10, CXCL8, CYRIA, DDX60, DENND1B, DGKB, DHRS2, DISC1, DNAH9, DNMT3A, DOCK4, DTX3L, EBF2, EDNRB, ENC1, EPSTI1, ESR1, ESRP1, FADS3, FAM13A, FAM13C, FAM9B, FAR2, FBLN2, FBXL7, FGD4, FGF13, FHL2, FN1, FNDC3B, FOXO1, FOXO3, FRY, FUCA2, FYN, GABRG1, GAS7, GBP1, GBP3, GNA15, GOLGA8A, GPM6B, GPRASP2, GRAMD4, GREM2, GRIA3, GRIA4, GRIK2, GSTP1, HDAC9, HGF, HOMER1, IFI35, IFI44, IFI44L, IFI6, IFIT1, IFTAP, IL13RA2, IL18R1, IL1RAPL1, IL6, IPCEF1, ISG15, ISG20, ITGBL1, ITM2C, ITPRID2, JAK1, KCNMA1, KCNT2, KDM6A, KRAS, LATS2, LGALS3, LGALS8, LHX9, LRP12, LRRC4C, LRRK2, LSAMP, LZTFL1, MAGEA2B, MAP4K3, MARCHF1, MC4R, MCM3AP, MED13L, MITF, MME, MPP7, MT1E, MTUS1, MX1, MYL1, MYO1H, NAGPA, NALF1, NCKAP1, NCOA1, NELL2, NFIL3, NHS, NLRP11, NLRP12, NLRP4, NLRP5, NLRP8, NLRP9, NRXN1, NRXN3, NXF3, OAS1, OAS2, OAS3, OASL, ODAD2, PARP12, PARP9, PBX1, PCDH15, PCYOX1, PDE10A, PDE3A, PDE4B, PDGFRL, PDP1, PEX5, PEX5L, PHC1, PHF11, PIK3C2G, PKIB, PLCL1, PPM1H, PRDM1, PRICKLE1, PRKACB, PRSS51, PSD3, PTK2, PTPRD, PTTG1IP, RAB27A, RAB4A, RABGAP1L, RAPGEF5, RBFOX1, RBM19, RERGL, RIMBP2, RIMS2, RNF157, RNF24, ROBO1, ROR1, RPH3A, RPL3L, RSPO2, RTP4, RUNX1, SAMSN1, SCARB2, SEL1L3, SEMA3E, SERPINE2, SGCD, SGMS1, SH2B2, SHANK2, SIPA1L2, SIX1, SLC18B1, SLC41A1, SLC9A2, SLC9A9, SLCO4A1, SLFN12, SLFN12L, SLFN5, SNTB1, SPAG17, SPIN3, SPINK13, SPTA1, ST3GAL6, STAT1, STAT4, TANC1, TBC1D30, TBC1D8, TCTN2, TENM1, TENM3, TENT5C, TFCP2, TFEC, TLR7, TLR8, TMT1A, TNFRSF1A, TNFSF10, TOX3, TRHDE, TRIM36, TRPM8, TSHZ2, TSPAN13, TTC28, TTC7B, TTYH2, TUFT1, TVP23A, TWSG1, UNC13D, USP18, USP6NL, UST, VNN1, VNN2, VWA5A, VWDE, WFS1, WWOX, XAF1, XKR3, ZEB2, ZNF14, ZNF140, ZNF253, ZNF26, ZNF264, ZNF30, ZNF462, ZNF521, ZNF529, ZNF530, ZNF549, ZNF569, ZNF790, ZNF84, ZNF850

Column: peerj-10-13986-s002.xlsx-UP_FC1_5_Cys_vs_control-gene_name
Genes (300): AASS, ABCA10, ABCA5, ADAM23, ADARB1, ADGRV1, AGR2, AGTR2, ALDH1L2, ANK2, ANKFN1, ANTXR2, AP1S3, AQP4, ARHGEF28, ARMCX5-GPRASP2, ASAH2B, ASCL1, ASS1, ATF5, ATL3, ATRNL1, ATXN1, AXDND1, BICC1, BLVRA, BNC2, BZW2, C1orf21, CAB39L, CACNB2, CCDC110, CCDC148, CCDC91, CCR5, CCRL2, CCSAP, CD163L1, CD38, CD84, CD9, CDC14B, CDC42BPB, CDH18, CHN2, CHODL, CHPT1, CLEC4C, CLRN1, CMKLR1, COL4A3, COL4A4, CPVL, CRADD, CSMD1, CTDSP2, CXCL10, CXCL8, CYRIA, DDX60, DENND1B, DGKB, DHRS2, DISC1, DNAH9, DNMT3A, DOCK4, DTX3L, EBF2, EDNRB, ENC1, EPSTI1, ESR1, ESRP1, FADS3, FAM13A, FAM13C, FAM9B, FAN1, FAR2, FBLN2, FBXL7, FGD4, FGF13, FHL2, FN1, FNDC3B, FOXO1, FOXO3, FRY, FUCA2, FYN, GABRG1, GAS7, GBP1, GBP3, GNA15, GOLGA8A, GPM6B, GPRASP2, GRAMD4, GREM2, GRIA3, GRIA4, GRIK2, GSTP1, HDAC9, HGF, HOMER1, IFI27, IFI35, IFI44, IFI44L, IFI6, IFIT1, IFTAP, IL13RA2, IL18R1, IL1RAPL1, IL6, IPCEF1, ISG15, ISG20, ITGBL1, ITM2C, ITPRID2, JAK1, KCNMA1, KCNT2, KDM6A, KRAS, LATS2, LGALS3, LGALS8, LHX9, LRP12, LRRC4C, LRRK2, LSAMP, LZTFL1, MAGEA2B, MAP4K3, MARCHF1, MC4R, MCM3AP, MED13L, MITF, MME, MPP7, MT1E, MTUS1, MX1, MYL1, MYO1H, NAGPA, NALF1, NCKAP1, NCOA1, NELL2, NFIL3, NHS, NLRP11, NLRP12, NLRP4, NLRP5, NLRP8, NLRP9, NRXN1, NRXN3, NXF3, OAS1, OAS2, OAS3, OASL, ODAD2, PARP12, PARP9, PBX1, PCDH15, PCYOX1, PDE10A, PDE3A, PDE4B, PDGFRL, PDP1, PEX5, PEX5L, PHC1, PHF11, PIK3C2G, PKIB, PLCL1, PPM1H, PRDM1, PRICKLE1, PRKACB, PRSS51, PSD3, PTK2, PTPRD, PTTG1IP, RAB27A, RAB4A, RABGAP1L, RAPGEF5, RBFOX1, RBM19, RERGL, RIMBP2, RIMS2, RNF157, RNF24, ROBO1, ROR1, RPH3A, RPL3L, RSPO2, RTP4, RUNX1, SAMSN1, SCARB2, SEL1L3, SEMA3E, SERPINE2, SGCD, SGMS1, SH2B2, SHANK2, SIPA1L2, SIX1, SLC18B1, SLC41A1, SLC9A2, SLC9A9, SLCO4A1, SLFN12, SLFN12L, SLFN5, SNTB1, SPAG17, SPIN3, SPINK13, SPTA1, ST3GAL6, STAT1, STAT4, TANC1, TBC1D30, TBC1D8, TCTN2, TENM1, TENM3, TENT5C, TFCP2, TFEC, TLR7, TLR8, TMT1A, TNFRSF1A, TNFSF10, TOX3, TRHDE, TRIM36, TRPM8, TSHZ2, TSPAN13, TTC28, TTC7B, TTYH2, TUFT1, TVP23A, TWSG1, UNC13D, USP18, USP6NL, UST, VNN1, VNN2, VWA5A, VWDE, WFS1, WWOX, XAF1, XKR3, ZEB2, ZNF14, ZNF140, ZNF253, ZNF26, ZNF264, ZNF30, ZNF462, ZNF521, ZNF529, ZNF530, ZNF549, ZNF569, ZNF790, ZNF84, ZNF850

Column: peerj-10-13986-s002.xlsx-DOWN_FC_1_5_Cys_vs_control-ensID
Genes (355): ABCA7, ABCB4, ABCB9, ABI3BP, ACBD7, ACKR3, ACP3, ACVR2A, ADAM19, ADAMTS6, ADCY1, ADGRB3, AK9, AKAP7, AKR1C1, AKR1C2, AKR1C3, ANKRD6, ANO5, APOL3, ARHGAP6, ARK2C, ARMCX2, ASF1B, ASPA, ATF7IP2, ATP2A3, B3GNT7, BBOX1, BDNF, BHLHE22, BMP2, BMP3, C12orf42, C1orf54, C6orf141, C8orf88, C9orf72, CACNA1D, CARD11, CC2D2B, CCDC198, CCL22, CCR4, CCR8, CD109, CD52, CD69, CD93, CDH12, CDH26, CDH8, CDKN2D, CELF2, CFAP20DC, CHL1, CHST4, CLDN16, CLEC17A, CLVS1, COLEC10, CORO1A, COTL1, CPXM2, CRACDL, CROCC, CRYBG1, CSF1, CST3, CTNND2, CTSZ, CTTNBP2, CYSLTR1, DCAF8L1, DENND3, DEPTOR, DMRT2, DNAI3, DSCAM, DUSP10, EDA, EDN1, EMID1, EPB41L4A, ERC1, EYA2, F13A1, FAM135B, FBN2, FCAMR, FCRL2, FCRLA, FGGY, FILIP1, FLRT3, FMO3, FOXN3, FRAT2, FREM2, GABRB2, GARIN1B, GAS2, GBA3, GCH1, GLIS3, GNG2, GPM6A, GPR15LG, GRB14, GRIN2B, GRM5, GRPR, GSDME, HCST, HEPH, HK1, HMSD, HOOK2, HPSE2, HS3ST4, HS6ST3, HUNK, IDH2, IER2, IFNAR2-IL10RB, IGSF3, IL12B, IL16, IL19, IL1R1, IL7R, ILDR2, INHBA, INSM1, ITGAL, IVL, JAM2, JPH4, JSRP1, JUN, JUP, KATNAL2, KCNA2, KCNC2, KCNH5, KCNJ2, KCNN3, KIF5C, KIFBP, KLK1, LAMB3, LAX1, LMO3, LNX1, LRIG1, LRRC32, LRRC63, LRRC9, LRRIQ1, LRRTM4, LSP1, LUZP2, LY86, LY9, LYLDT1, LYPD6B, MACROD2, MALRD1, MAN2B1, MAP3K7CL, MARCHF2, MEGF9, MEX3B, MGST3, MINAR2, MKRN3, MLKL, MMAA, MMP7, MMRN1, MPP1, MSC, MSL3, MTARC2, MTMR8, MXD3, MYBL1, MYCN, MYLIP, MYO1G, MYO6, MYO7B, MYRFL, MYRIP, N4BP2L1, NAA11, NAALAD2, NCKAP5, NHSL1, NKAIN2, NLGN1, NPAS3, NRG3, NRP1, NT5E, NTRK2, NUDT18, OBSCN, OLAH, OPN3, OTOGL, OTULINL, OXLD1, P2RY1, PARM1, PCDH18, PCDH9, PDE1C, PDE4D, PDE5A, PDZRN4, PFKFB4, PGM5, PHLDB2, PIGR, PIK3R6, PILRA, PKHD1, PLA2G4E, POU6F2, PPFIBP2, PPM1M, PPP1R3A, PREX2, PRICKLE2, PROS1, PTPN14, PTPRB, PTPRM, PTPRQ, PTPRR, PTX3, PVR, RALYL, RASAL3, REELD1, RGS1, RGS14, RGS22, RGS3, RGS9, RNASEL, RNF128, RNF150, RRAGD, S1PR4, SAMD4A, SASH1, SCIMP, SCN1A, SDHAF4, SELL, SELP, SEMA3D, SEMA7A, SEPTIN1, SEPTIN10, SERINC2, SERPINB2, SFRP1, SGK1, SH3D19, SHROOM3, SLC10A2, SLC16A10, SLC1A1, SLC25A13, SLC25A21, SLC33A2, SLC37A2, SLC39A13, SLC45A3, SLC4A8, SLC5A12, SLC9A5, SLCO2B1, SLITRK6, SNX7, SORCS3, SOWAHC, SOX6, SPARC, SPATA16, SPC24, SPTBN4, SSX1, STAG3, SULF1, SULF2, SUSD3, SYNPO, SYTL2, TBC1D8B, TBXAS1, TCAF2, TCEAL3, TENT5A, TEX19, TEX22, TEX9, TIE1, TIMP4, TIPE1, TLN2, TM7SF2, TMEM266, TMEM38A, TMEM74, TMOD2, TNFRSF19, TNFSF14, TOM1L1, TRAF3IP3, TRIM29, TRIM71, TSPAN7, TSPAN8, TSPO, TTC39B, TTC9, TUBA4A, TYSND1, UGT2B7, USP51, VASH2, VAV1, VCAN, VSIR, WWTR1, ZBTB18, ZBTB32, ZC3H6, ZC4H2, ZNF254, ZNF257, ZNF354B, ZNF358, ZNF385D, ZNF423, ZNF554, ZNF613, ZNF648, ZNF681, ZNF697, ZNF711

Column: peerj-10-13986-s002.xlsx-DOWN_FC_1_5_Cys_vs_control-gene_name
Genes (355): ABCA7, ABCB4, ABCB9, ABI3BP, ACBD7, ACKR3, ACP3, ACVR2A, ADAM19, ADAMTS6, ADCY1, ADGRB3, AK9, AKAP7, AKR1C1, AKR1C2, AKR1C3, ANKRD6, ANO5, APOL3, ARHGAP6, ARK2C, ARMCX2, ASF1B, ASPA, ATF7IP2, ATP2A3, B3GNT7, BBOX1, BDNF, BHLHE22, BMP2, BMP3, C12orf42, C1orf54, C6orf141, C8orf88, C9orf72, CACNA1D, CARD11, CC2D2B, CCDC198, CCL22, CCR4, CCR8, CD109, CD52, CD69, CD93, CDH12, CDH26, CDH8, CDKN2D, CELF2, CFAP20DC, CHL1, CHST4, CLDN16, CLEC17A, CLVS1, COLEC10, CORO1A, COTL1, CPXM2, CRACDL, CROCC, CSF1, CST3, CTNND2, CTSZ, CTTNBP2, CYSLTR1, DCAF8L1, DENND3, DEPTOR, DMRT2, DNAI3, DSCAM, DUSP10, EDA, EDN1, EMID1, EPB41L4A, ERC1, EYA2, F13A1, FAM135B, FBN2, FCAMR, FCRL2, FCRLA, FGGY, FILIP1, FLRT3, FMO3, FOXN3, FRAT2, FREM2, GABRB2, GARIN1B, GAS2, GBA3, GCH1, GLIS3, GNG2, GPM6A, GPR15LG, GRB14, GRIN2B, GRM5, GRPR, GSDME, GSTT1, HCST, HEPH, HK1, HMSD, HOOK2, HPSE2, HS3ST4, HS6ST3, HUNK, IDH2, IER2, IGSF3, IL12B, IL16, IL19, IL1R1, IL7R, ILDR2, INHBA, INSM1, ITGAL, IVL, JAM2, JPH4, JSRP1, JUN, JUP, KATNAL2, KCNA2, KCNC2, KCNH5, KCNJ2, KCNN3, KIF5C, KIFBP, KLK1, LAMB3, LAX1, LMO3, LNX1, LRIG1, LRRC32, LRRC63, LRRC9, LRRIQ1, LRRTM4, LSP1, LUZP2, LY86, LY9, LYLDT1, LYPD6B, MACROD2, MALRD1, MAN2B1, MAP3K7CL, MARCHF2, MEGF9, MEX3B, MGST3, MINAR2, MKRN3, MLKL, MMAA, MMP7, MMRN1, MPP1, MSC, MSL3, MTARC2, MTMR8, MXD3, MYBL1, MYCN, MYLIP, MYO1G, MYO6, MYO7B, MYRFL, MYRIP, N4BP2L1, NAA11, NAALAD2, NCKAP5, NCOR2, NHSL1, NKAIN2, NLGN1, NPAS3, NRG3, NRP1, NT5E, NTRK2, NUDT18, OBSCN, OLAH, OPN3, OTOGL, OTULINL, OXLD1, P2RY1, PARM1, PCDH18, PCDH9, PDE1C, PDE4D, PDE5A, PDZRN4, PFKFB4, PGM5, PHLDB2, PIGR, PIK3R6, PILRA, PKHD1, PLA2G4E, POU6F2, PPFIBP2, PPM1M, PPP1R3A, PREX2, PRICKLE2, PROS1, PTPN14, PTPRB, PTPRM, PTPRQ, PTPRR, PTX3, PVR, RALYL, RASAL3, RGS1, RGS14, RGS22, RGS3, RGS9, RNASEL, RNF128, RNF150, RRAGD, S1PR4, SAMD4A, SASH1, SCIMP, SCN1A, SDHAF4, SELL, SELP, SEMA3D, SEMA7A, SEPTIN1, SEPTIN10, SERINC2, SERPINB2, SFRP1, SGK1, SH3D19, SHROOM3, SLC10A2, SLC16A10, SLC1A1, SLC25A13, SLC25A21, SLC33A2, SLC37A2, SLC39A13, SLC45A3, SLC4A8, SLC5A12, SLC9A5, SLCO2B1, SLITRK6, SNX7, SORCS3, SOWAHC, SOX6, SPARC, SPATA16, SPC24, SPTBN4, SSX1, STAG3, SULF1, SULF2, SUSD3, SYNPO, SYTL2, TBC1D8B, TBXAS1, TCAF2, TCEAL3, TENT5A, TEX19, TEX22, TEX9, TIE1, TIMP4, TIPE1, TLN2, TM7SF2, TMEM266, TMEM38A, TMEM74, TMOD2, TNFRSF19, TNFSF14, TOM1L1, TRAF3IP3, TRIM29, TRIM71, TSPAN7, TSPAN8, TSPO, TTC39B, TTC9, TUBA4A, TYSND1, UGT2B7, USP51, VASH2, VAV1, VCAN, VSIR, WWTR1, ZBTB18, ZBTB32, ZC3H6, ZC4H2, ZNF117, ZNF254, ZNF257, ZNF354B, ZNF358, ZNF385D, ZNF423, ZNF554, ZNF613, ZNF648, ZNF681, ZNF697, ZNF711

Column: peerj-10-13986-s002.xlsx-UP_FC_1_5_Cys_vs_Tat-ensID
Genes (111): ACP3, ACSL4, AGTR2, ANKS1B, AP1S3, ATP1B1, ATP2A3, ATRNL1, ATXN1, B3GLCT, BLVRB, BZW2, CABLES1, CCRL2, CD300A, CD38, CD84, CD9, CDC14B, CFAP47, CMKLR1, CNN2, CPED1, CR2, CSTA, CXCL10, DCC, DCT, DDN, DENND1B, DEPTOR, DOCK6, DSCAM, EML6, ENAM, ENPP2, EZR, F5, FARP1, FBLN2, FGFR1, FOXN3, FOXO1, GABRG1, GBP1, GBP4, GNG7, GRIA4, GRIK2, HAPLN3, HERC6, IGF1, JCHAIN, KCNK2, KCNMA1, KCNMB1, KHDRBS2, KLF12, KLHL1, LSAMP, LTBP4, LURAP1L, MITF, MPP7, NYAP2, ODAD2, PEX5L, PIK3C2G, PIM2, PKIB, PLEKHA5, PLXDC2, PSD3, RGS16, RIMS2, ROBO1, RORA, RSPO2, SAMSN1, SEL1L3, SELL, SERPINE2, SGK1, SLC22A31, SLC25A21, SLC2A4, SLC35F4, SLC41A1, SOCS3, SOX5, SPATS2L, SPTA1, ST8SIA1, SULF2, SV2B, SYDE2, TANC1, TBC1D16, TBXAS1, TENT5C, TEX19, TIMD4, TLCD1, TMEM273, TNIP3, TRAM2, TTC28, TVP23A, TWSG1, ULK2, VCAM1

Column: peerj-10-13986-s002.xlsx-UP_FC_1_5_Cys_vs_Tat-gene_name
Genes (112): ACP3, ACSL4, AGTR2, ANKS1B, AP1S3, ATP1B1, ATP2A3, ATRNL1, ATXN1, B3GLCT, BLVRB, BZW2, CABLES1, CCRL2, CD300A, CD38, CD84, CD9, CDC14B, CFAP47, CMKLR1, CNN2, CPED1, CR2, CSTA, CXCL10, DCC, DCT, DDN, DENND1B, DEPTOR, DOCK6, DSCAM, EML6, ENAM, ENPP2, EZR, F5, FARP1, FBLN2, FGFR1, FOXN3, FOXO1, GABRG1, GBP1, GBP4, GNG7, GRIA4, GRIK2, HAPLN3, HERC6, HSPA1B, IGF1, JCHAIN, KCNK2, KCNMA1, KCNMB1, KHDRBS2, KLF12, KLHL1, LSAMP, LTBP4, LURAP1L, MITF, MPP7, NYAP2, ODAD2, PEX5L, PIK3C2G, PIM2, PKIB, PLEKHA5, PLXDC2, PSD3, RGS16, RIMS2, ROBO1, RORA, RSPO2, SAMSN1, SEL1L3, SELL, SERPINE2, SGK1, SLC22A31, SLC25A21, SLC2A4, SLC35F4, SLC41A1, SOCS3, SOX5, SPATS2L, SPTA1, ST8SIA1, SULF2, SV2B, SYDE2, TANC1, TBC1D16, TBXAS1, TENT5C, TEX19, TIMD4, TLCD1, TMEM273, TNIP3, TRAM2, TTC28, TVP23A, TWSG1, ULK2, VCAM1

Column: peerj-10-13986-s002.xlsx-DOWN_FC_1_5_Cys_vs_Tat-ensID
Genes (86): ADAMTS9, ADARB1, AK9, ARHGAP6, BICC1, BMP3, BTG1, BTG2, CAV1, CBLB, CCDC74A, CD69, CELF2, CFAP299, CNR1, COL4A6, CPXM2, CSGALNACT2, CXCL8, CYSLTR1, DACT1, DENND5A, DHRS2, DPP4, FADS1, FCAMR, FCRL5, FGF5, FILIP1, GABRA4, GABRB2, GLIS3, HS6ST3, IDH2, IL12B, INPP5F, INSIG1, JAM2, KCNH8, KCNN3, KLHL14, KLHL29, LRATD1, LSP1, LZTFL1, LZTS1, MC4R, MKNK2, MNDA, MSC, MSL3, NFKBIA, NFKBID, NLRP4, NLRP9, NRP1, OTOGL, OVCH1, PARM1, PDE1C, PDE3A, PEG10, PIGR, PLCL1, PREX2, PTPRQ, RRM2, SERINC2, SESN3, SLAMF1, SLC6A14, SMAD1, SMIM14, SORCS3, SPTBN5, SULF1, TBC1D8, TCAF2, TEX9, TNFRSF19, TRIM9, TSPAN33, TSPOAP1, TXNIP, WDR31, ZBTB18

Column: peerj-10-13986-s002.xlsx-DOWN_FC_1_5_Cys_vs_Tat-gene_name
Genes (89): ADAMTS9, ADARB1, AK9, ARHGAP6, BICC1, BMP3, BTG1, BTG2, CAV1, CBLB, CCDC74A, CCL3L3, CD69, CELF2, CFAP299, CNR1, COL4A6, CPXM2, CSGALNACT2, CXCL8, CYSLTR1, DACT1, DENND5A, DHRS2, DPP4, FADS1, FCAMR, FCRL5, FGF5, FILIP1, GABRA4, GABRB2, GLIS3, HS6ST3, IDH2, IL12B, INPP5F, INSIG1, JAM2, KCNH8, KCNN3, KLHL14, KLHL29, LRATD1, LSP1, LZTFL1, LZTS1, MC4R, MKNK2, MNDA, MSC, MSL3, MT-ATP8, MT-ND3, NFKBIA, NFKBID, NLRP4, NLRP9, NRP1, OTOGL, OVCH1, PARM1, PDE1C, PDE3A, PEG10, PIGR, PLCL1, PREX2, PTPRQ, RRM2, SERINC2, SESN3, SLAMF1, SLC6A14, SMAD1, SMIM14, SORCS3, SPTBN5, SULF1, TBC1D8, TCAF2, TEX9, TNFRSF19, TRIM9, TSPAN33, TSPOAP1, TXNIP, WDR31, ZBTB18
